Source: Rummagene, which extracts columns of genes from supplementary tables. Genes are given as human symbols even where the study used another organism, and not in the table's order.

Genes (11): ARSB, ARSK, GALNS, GLB1, GNS, GUSB, HGSNAT, HYAL1, IDS, IDUA, NAGLU
Column: 10719_2023_Article_10128.nxml--Gene
Caption: caused by genetic defects in lysosomal enzymes, thereby, classified as lysosomal storage disorders (LSDs) [**1**]  Overview of the MPS disorders by name, enzyme deficiency, affected gene, inheritance and GAG accumulationIDUAIDSSGHSNAGLUHGSNATGNSGALNSGLB1ARSBGUSBHYAL1ARSK

Paper: PMC10638189
